Gene lists read by software from the paper's tables and supplementary files (Rummagene). Names were converted to human gene symbols, whatever the organism studied; row order is not kept.

Genes (39): ADAMTS1, ADGRA2, CCKBR, CD99, COL15A1, COL5A2, COL6A3, COLEC12, CRIPTO, DPPA2, DPPA5, DRD2, EGFL6, EPAS1, FGF4, FN1, FRZB, GATA2, HAND1, IGF2, KCTD12, KRT18, LAMB1, MAGED1, MAN1A1, MME, MMP2, MT1G, NANOG, NODAL, PITX1, RELN, SLC7A2, THBD, UTF1, VCAN, VIM, WNT2, ZNF157
Column: 41556_2022_916_MOESM6_ESM.xlsx-fig3a_volcano-label

Genes (624): A4GALT, ABCA7, ABCB8, ABHD11, ABLIM1, ACHE, ACKR2, ACSL1, ADAM8, ADM, ADTRP, AFAP1, AKAP14, AKIRIN1, AKR1D1, ALDH1A1, ALDH6A1, ALDOC, ALPL, ALPP, AMDHD1, AMN, AMOTL1, ANGPT4, ANKRD55, ANP32B, ANPEP, ANXA3, AP1S2, APOA2, APOC1, APOE, APOM, AQP1, ARGFX, ARHGAP29, ARHGEF10, ARMC3, ARRDC3, ARX, ASAP3, ASRGL1, ASS1, ATCAY, ATG14, ATP2B1, ATP6V0A4, ATP6V1B1, ATP7B, ATP8B2, BAIAP2L2, BAMBI, BASP1, BAX, BCAS4, BCOR, BECN2, BIK, BIN1, BMP2, BMP4, BMP6, BPNT2, BRD3, BRDT, BST2, C1QTNF6, C6orf132, C7orf57, CACHD1, CAMK2D, CAPSL, CAST, CBR3, CBX2, CCDC13, CCDC169, CCDC73, CCDC8, CCNA1, CCND3, CCR1, CCT2, CCT6A, CD200, CD274, CD276, CD320, CD37, CD53, CDH3, CDH5, CDHR1, CDKN3, CDX2, CEBPD, CEP126, CETN2, CFAP126, CFAP144, CFAP276, CFAP36, CFAP45, CFAP96, CFLAR, CGA, CGB5, CGB7, CGB8, CGN, CGNL1, CHORDC1, CHST3, CIMAP3, CIMIP1, CKB, CLDN6, CLDN7, CLIC1, CLXN, CMKLR2, CNR2, COL3A1, COL4A1, COL4A2, COL4A6, COL6A1, COLEC11, COPS6, COTL1, COX4I1, COX7C, CPEB4, CPED1, CPM, CRABP1, CREG1, CRIPTO, CRYM, CSH1, CSH2, CTHRC1, CTNND1, CTSB, CTSE, CTSV, CYP11A1, CYP19A1, CYP1B1, CYP27A1, CYP4X1, CYRIA, DAW1, DBNDD1, DCAF4L1, DCN, DIMT1, DLAT, DLGAP4, DLX5, DNAH2, DNAH5, DNAI3, DNAJB6, DNAJC22, DNALI1, DNMT3B, DNMT3L, DOCK5, DOCK6, DPP4, DPPA2, DPPA3, DPPA5, DPRX, DRAXIN, DRC1, DUSP4, DYNLT2B, DYNLT5, EDNRB, EFHC1, EFNA1, EGLN3, EHD1, EIF3K, EIF4E3, EIF5A, ELOF1, EMD, EMP3, ENC1, ENKUR, ENPEP, EPB41L1, EPHA7, EPS8L1, ERP27, ERVMER34-1, ERVV-1, ERVV-2, ERVW-1, ETS1, F10, F2, FABP1, FABP3, FAM151A, FARSB, FBLIM1, FBLN1, FBXO22, FCGBP, FDX1, FGB, FGF2, FHDC1, FLRT3, FLT4, FOXF1, FOXR1, FRZB, FSTL3, G3BP1, GABRP, GAL, GALNT2, GAMT, GAP43, GAPDH, GASK1B, GATA2, GATA3, GATA4, GATM, GCH1, GIP, GLB1, GLIPR1, GLUL, GNG4, GPR161, GPRC5A, GPX2, GSTA2, GSTM3, GSTO1, GYPB, HAND1, HAPLN3, HEBP1, HEG1, HES4, HEY1, HIC2, HLA-G, HMGB3, HMOX2, HNRNPA1, HNRNPK, HNRNPR, HOATZ, HOPX, HSP90AB1, HSP90B1, HSPA4, HSPB8, HTRA4, HVCN1, HYAL1, HYLS1, HYPK, ID1, IFITM1, IFITM3, IFT22, IGF1, IGF2, IGFBP3, IGFBP6, IGFBP7, IL1R1, IL2RB, ILK, IMPDH1, IMPDH2, INPP5D, IQGAP3, ISL1, ISM2, ITCH, ITGA5, ITIH5, KCMF1, KCNJ16, KCNK17, KHDC3L, KIAA1217, KLHL18, KRT19, KRT23, KRT7, KRT8, KYNU, LAPTM4B, LARP1, LARP1B, LBH, LDLRAP1, LEFTY2, LIMA1, LIMD2, LIX1, LMBR1L, LMO1, LOX, LPIN1, LRFN5, LRP2, LRRC58, LRRIQ1, LRRN1, LUM, LYPD3, MACROH2A2, MAFF, MAGEA4, MAGEB2, MAGEH1, MAN1A2, MANEA, MAP1LC3B2, MARCKS, MAZ, MCAM, MDK, MED12L, MEST, MFAP5, MFN1, MFSD12, MGAT1, MLF1, MLLT11, MMP28, MMP9, MNS1, MOG, MORF4L2, MORN2, MRPL18, MRPS17, MRPS26, MSGN1, MSI1, MSX2, MT1H, MTHFS, MUC15, MUSTN1, MXI1, MYBL2, MYH9, MYL12A, MYL5, MYO9A, MYSM1, NAA50, NANOGNB, NCOA3, NDUFAB1, NDUFV1, NEIL1, NET1, NEURL1, NFIL3, NHERF1, NIBAN2, NICOL1, NID1, NKD2, NME1-NME2, NME4, NNAT, NOTCH1, NOTUM, NPC2, NPM1, NPW, NPY, NR6A1, NRG2, NRIP3, NRP1, NSMAF, NSUN2, NTHL1, NTS, NUAK1, NUP88, OAT, OLA1, OLFML3, OOEP, OSBPL9, OSCP1, OXT, P3H2, PABPC1, PARK7, PATZ1, PCBD1, PCSK9, PDCL3, PDGFA, PDIA3, PDLIM1, PDZD4, PDZK1, PEBP1, PEG10, PELI2, PFKFB3, PHPT1, PIAS1, PIH1D2, PIP4K2A, PITX2, PLEKHA4, PLOD1, PLXNB2, PMAIP1, PMEPA1, PMP22, POSTN, POU5F1, PPA1, PPARG, PPIC, PPIL6, PRAMEF17, PRAMEF19, PRAMEF20, PRDM11, PRKCZ, PRRX1, PRSS12, PRSS23, PRSS3, PRUNE2, PRXL2B, PSMC5, PTGES3, PTPRF, PXN, PYGB, QSOX1, RAB15, RAB3B, RARRES2, RASGRP2, RBP4, RBP7, RBPMS, RCC1, REEP1, REEP6, REST, RGCC, RGS10, RGS16, RGS4, RIPPLY1, RP2, RPA2, RPL15, RPL8, RPLP1, RSPH1, RSRP1, RTP3, S100A11, S100A13, S100A14, S1PR2, SAMD3, SARAF, SAT1, SDC1, SDC2, SEPHS1, SEPHS2, SERPINB6, SERPINB7, SERPINH1, SFRP1, SGPL1, SH3KBP1, SKIL, SKP2, SLC12A2, SLC12A3, SLC16A1, SLC16A10, SLC17A5, SLC25A1, SLC25A39, SLC28A3, SLC2A3, SLC35F6, SLC43A2, SLC47A1, SLC49A4, SLC5A12, SLC7A4, SLC8B1, SLIT2, SMARCA2, SMC2, SMC6, SMPDL3A, SMTNL2, SNAI2, SNAPC2, SNCA, SNRPN, SOX15, SP8, SPAG16, SPARC, SPATA17, SPIC, SPIRE2, SPOCK3, SPRED2, SPTSSB, SRGAP1, SRPK1, SRPK2, ST6GALNAC1, STK40, STOM, STS, SUN3, SURF6, SYAP1, SYT13, SYT8, TACC1, TACSTD2, TAF13, TAP1, TBX3, TBX6, TCF3, TCF4, TCIRG1, TCL1A, TCL1B, TEKT1, TERF1, TFAP2A, TFCP2L1, TFF3, TGFB3, TGFBI, THY1, TIGAR, TIMP1, TKTL1, TLL2, TMBIM6, TMEM132B, TMEM54, TMEM59, TMEM88, TMEM98, TMSB10, TMX1, TNFRSF1B, TNK2, TNNC1, TNNI1, TNNI2, TPM1, TPM3, TPPP3, TPST2, TRABD2B, TREML2, TRIM2, TRIM60, TRPV2, TSR1, TTR, TTYH3, UBAP2L, UBC, UBE2I, ULK2, UNC13A, UNG, UPP1, USB1, USP14, USP7, UTF1, VAMP8, VAT1L, VGLL1, VGLL3, VSIG10, WIPF1, WNT8A, WWC2, YBX3, YPEL2, ZCCHC24, ZFYVE1, ZMPSTE24, ZNF280A, ZNF496, ZNF682, ZNF98
Column: 41556_2022_916_MOESM6_ESM.xlsx-fig3d_stripchart-name; 41556_2022_916_MOESM15_ESM.xlsx-EFIG5e_stripchart_primed_EZH2i-name

Genes (9): C12orf57, C2, C3, C4A, C5, C6, C7, C9, SUPT20H
Column: 41556_2022_916_MOESM17_ESM.xlsx-EFIG8ab_umap-seurat_clusters

Genes (421): ABCA3, ABCB8, ABHD15, ABR, ACHE, ACOT1, ACTL6B, ADCK5, ADGRA2, ADIRF, ADRB3, AFAP1L1, AGPAT3, AHNAK, AIFM3, AKAIN1, ALOX12, ALX1, ANKH, ANKRD34A, ANO1, ANXA2, ANXA2R, AP1M2, AP5B1, APBB1IP, ARHGAP29, ARID5B, ARRB1, ASCL1, ATP12A, ATP8B1, BAMBI, BARHL2, BHLHE23, BMI1, BNC2, BSN, BSPRY, BTG4, C10orf53, C2orf72, C7orf57, CAMK2N2, CBR3, CBX8, CCDC3, CCNI2, CCNO, CDC20B, CDKN2A, CDKN2C, CDS1, CEBPA, CEBPD, CELF4, CIDEA, CISH, CLIP4, CLMB, CMTM8, COL7A1, COMMD3, COMMD3-BMI1, CPLANE2, CPT1A, CREG2, CRY2, CRYBA2, CRYL1, CRYM, CTSA, CXCL12, CYP20A1, DDN, DDX41, DEF8, DIS3L2, DLX4, DMRT2, DMRT3, DNAH11, DOCK9, DRGX, DUSP8, DYNC1H1, EBF3, EBF4, EFHD1, ELMOD1, EMILIN2, EN1, EPHX3, ERICH5, ESAM, ESRP2, ETS1, EVX2, EXPH5, FAHD1, FAM149A, FAM163A, FAM53B, FAM81A, FBXL8, FBXO25, FERD3L, FGF3, FGF8, FLI1, FNDC1, FOSB, FOXC1, FOXD4L4, FOXE3, FOXF1, FOXF2, FOXG1, FOXI3, FOXL1, FOXL2, FOXL2NB, FOXQ1, FRAT2, FUCA1, GADD45G, GAL, GAS6, GATA3, GATA4, GFI1, GIPC2, GJB2, GLIPR2, GNG10, GPAT3, GPR155, GPR4, GREM2, GRIN1, GRIN2C, HAGH, HBA1, HEG1, HERC5, HES2, HES4, HEY2, HHEX, HLX, HMX1, HOATZ, HOXA1, HOXA10, HOXA11, HOXA3, HOXA4, HOXA5, HOXA6, HOXA9, HOXB1, HOXB13, HOXB2, HOXB3, HOXB4, HOXB5, HOXB6, HOXB7, HOXC10, HOXC11, HOXC13, HOXC6, HOXC9, HOXD1, HOXD10, HOXD12, HOXD13, HOXD3, HOXD4, HOXD8, HOXD9, HPGD, HPS6, HPSE2, HR, HRH3, HRK, HSF4, HSPA4L, HYKK, ICAM5, ICOSLG, IFNAR1, IFT140, IHH, IL6R, INA, INCA1, INSM1, IRX4, ISL1, ITGB2, ITPKA, ITSN2, KCNJ8, KCNK13, KCNK4, KCNQ5, KCTD1, KIF1C, KLF16, KLF4, KLF5, KLHL35, KREMEN1, LBX2, LGALS3, LGI3, LIMD1, LIMS2, LONRF2, LOX, LRFN5, LRRC63, LRRK1, MAB21L2, MACROH2A2, MAFA, MANSC1, MAP2K4, MAP4K3, MAPK11, MAPKAPK3, MATCAP1, MCIDAS, MEGF8, MFSD1, MGA, MGAT4A, MGLL, MICAL3, MICB, MIDEAS, MKI67, MLPH, MNX1, MPV17L, MSX2, MT1G, MT1H, MT1M, MYO5B, NEURL2, NEUROG1, NF2, NFAT5, NFATC1, NFIA, NFIX, NGEF, NID1, NIM1K, NKX2-3, NKX2-5, NKX2-8, NKX3-1, NMRK2, NODAL, NOTO, NR4A2, NRGN, NRIP3, NRN1, NTRK1, OCA2, OLIG1, OPRL1, OSMR, OSR1, OSR2, OTOP2, OVOL1, OVOL2, PAPLN, PARP12, PAX1, PAX5, PBX4, PCDH8, PDE4A, PDIA5, PHF2, PIGZ, PITX2, PKDREJ, PLA2R1, PLCE1, PLD1, PLEKHD1, PLEKHF2, PLXNA4, POLR3GL, POM121L2, POMC, POR, PPARA, PPARG, PPIC, PPP1R14A, PPP2R2C, PRAC1, PRAC2, PRKCQ, PROCR, PRR18, PRUNE2, PSKH2, PTCH1, PTGR3, PTH2, PXDC1, RAB2B, RAB40B, RAB6B, RAB6C, RASL10A, RASSF1, RBP7, REV3L, RFX2, RFX6, RGCC, RGS10, RGS19, RHBDD2, RIPK4, RMC1, RNF215, RPS17, RPS19BP1, RREB1, RSRC1, RTN4RL1, SCUBE2, SELENOO, SERPINB9, SFMBT2, SGPP1, SHISA8, SHOX2, SHROOM1, SIAE, SIX2, SKOR1, SLC16A10, SLC16A3, SLC30A2, SLC40A1, SLC46A3, SLC47A1, SLC6A7, SLC7A6, SLFN11, SMARCA2, SMIM43, SMPDL3A, SMURF2, SORBS3, SPA17, SPMAP2L, ST6GALNAC2, ST8SIA4, SYCP2L, SYK, TACSTD2, TANC1, TBX15, TBX18, TBX20, TBX3, TEDC1, TFAP2A, TFAP2B, TFAP2E, TGFBR3, TLX1, TMEM171, TMEM229B, TMEM278, TMEM38B, TMEM62, TMOD1, TOX4, TP73, TPD52L1, TPPP3, TRADD, TRH, TSHZ1, TSPEAR, TTBK2, TUBB6, ULBP2, UNCX, USH1G, VSIG2, VWA3B, WNT10A, WNT10B, WNT11, WNT7A, WRAP73, ZBTB42, ZFP2, ZFTRAF1, ZIC1, ZIC4, ZNF395, ZNF506, ZNF528, ZSWIM5
Column: 41556_2022_916_MOESM3_ESM.xlsx-Supp_Table_3_03_-_primed-only_b-name
Caption: Since prior definitions of bivalent gene sets were based on H3K**2**  Supplementary Data Table 1. Datasets included in this publication, together with corresponding dataset ID and publication reference. Supplementary Data Table 2. Summary master gene table, including location, H3K27me3 bivalency group annotation, H3K27me3, H3K4me3, H2Aub, RNA-seq TPM values and DeSeq2 analysis results per condition comparison. Supplementary Data Table 3. Genomic annotations relevant to this study. A summary is provided in the first tab. Each of the remaining tabs correspond to BED annotations of the genes matching criteria explained in the first tab. Supplementary Data Table 4. Lists of differentially expressed genes in scRNA-seq analysis. Tabs 1 and 2 contain lists of differentially expressed genes days 4–7 versus NT up- and downregulated, respectively. Tabs 3 and 4 contain lists of differentially expressed genes TaELC versus NT up- and downregulated. Tabs 5 and 6 contain lists of differentially expressed genes ELC versus NT up- and downregulated

Genes (1217): AAR2, AARD, ABCB7, ACOT9, ACSL4, ACTA2, ACTL8, ACTMAP, ACTR6, ADAM23, ADAMTS19, ADAMTS5, ADAMTSL1, ADD2, ADGRL4, AFF2, AHI1, AHR, AIMP1, ALCAM, ALDH1A2, ALG1, ALKBH3, ALPK3, AMH, AMPH, AMY1A, AMY1B, AMY1C, ANKRD18A, ANKRD18B, ANKRD30A, ANKRD36C, ANKS1B, ANO3, ANO4, ANOS1, ANTXR1, ANXA5, APEX2, APOC3, APOO, AR, ARAP2, ARAP3, ARHGAP36, ARHGEF19, ARHGEF40, ARHGEF9, ARL14EP, ARL6, ARMCX1, ARMCX3, ARMCX4, ARMCX6, ARMH4, ARSJ, ARV1, ASZ1, ATF1, ATF2, ATIC, ATP11A, AURKC, BAZ2B, BCAT2, BCKDHB, BCL2L10, BDH2, BEND2, BEND5, BEST2, BET1, BEX4, BGN, BLOC1S6, BMP2, BOC, BOLL, BTBD17, BTC, BTG1, C11orf87, C12orf42, C12orf43, C14orf132, C19orf81, C1GALT1C1L, C1QBP, C1orf198, C1orf87, C20orf96, C2orf81, C5orf58, C5orf63, C6orf118, C6orf141, CA12, CABCOCO1, CACNA1A, CACNG8, CADM4, CALM2, CAMK1G, CAMK4, CAPN10, CAPN2, CAPN6, CARMIL1, CASK, CASP7, CAST, CBLL1, CBLN4, CBR1, CBX6, CCDC136, CCDC15, CCDC152, CCDC160, CCDC177, CCDC178, CCDC180, CCDC181, CCDC185, CCDC39, CCDC63, CCDC71L, CCDC80, CCDC88A, CCKBR, CCND2, CCNJL, CCNYL1, CCR10, CCT6B, CD300LB, CD40, CD58, CDC14C, CDH10, CDH2, CDH4, CDH6, CDH7, CDK14, CDKL5, CDON, CDX4, CEACAM4, CELF2, CENPQ, CENPVL1, CENPVL2, CEP41, CERS3, CERS6, CFAP47, CFAP68, CFL2, CFTR, CGB1, CGB2, CGB5, CGB8, CHAC2, CHGB, CHIC1, CHMP7, CHP2, CHRDL1, CHRNA5, CHSY3, CIITA, CITED1, CLCN4, CLDN11, CLK4, CLRN1, CLSTN1, CNFN, CNGA2, CNKSR2, CNKSR3, CNMD, CNTN5, CNTNAP1, COG6, COL13A1, COL15A1, COL1A2, COL3A1, COL4A1, COL4A2, COL5A2, COPS3, CORO2B, COTL1, COX19, COX7B2, CRACDL, CRCT1, CRISP2, CRISPLD1, CRNKL1, CROT, CRYBG3, CSAD, CSF3R, CT45A1, CT45A10, CT45A2, CT45A3, CT45A8, CT45A9, CT55, CT83, CTNNB1, CTSG, CTTNBP2, CTXN2, CUL4B, CUX2, CXCL2, CXCL3, CXCL5, CXCR1, CXorf49, CXorf49B, CXorf58, CXorf65, CYB5R4, CYP2U1, CYP4F11, CYYR1, DAB1, DCAF12L1, DCAF12L2, DCAF5, DCX, DDX20, DEFB128, DENND1A, DEPDC1B, DGKH, DGKK, DHRS12, DISP1, DKK3, DLG2, DLG3, DMKN, DMRTC1, DMRTC1B, DNAAF11, DNAH2, DNAI2, DNAJB14, DNAJC10, DNM1, DNM2, DOCK3, DOCK4, DOCK5, DOK1, DOK5, DPP4, DPYD, DPYS, DPYSL2, DPYSL3, DPYSL5, DRP2, DTX3, DUSP4, DUSP5, DUSP6, DYNLT3, DYRK3, ECRG4, EDA, EDA2R, EDIL3, EDN1, EDNRA, EEPD1, EFHC1, EFHC2, EFNA5, EFNB1, EGF, EGLN1, EGR1, ELAC1, ELAPOR2, ELL3, ELMOD2, ELOVL7, EMB, EMC7, EML4, ENHO, ENOX2, ENPP2, EOLA2, EPHA4, EPHX2, ERC2, ERMP1, ETV4, ETV5, EXD2, EYA1, EZHIP, F10, F8A1, F8A2, F8A3, FAM111A, FAM111B, FAM117B, FAM120A, FAM120AOS, FAM131C, FAM133A, FAM156A, FAM156B, FAM161A, FAM234B, FAM47B, FAM47C, FAM47E, FAM47E-STBD1, FAS, FAT1, FBN1, FBN2, FBXL7, FBXO38, FDPS, FDXACB1, FEZF1, FGD1, FGF12, FGF16, FGFBP3, FHAD1, FHL1, FHOD3, FIBIN, FJX1, FLT1, FMN2, FMR1, FOLH1, FOXO4, FOXP3, FREM2, FRMD3, FRMD5, FRMPD4, FRRS1L, FRZB, FSIP2, FST, FTHL17, FUT9, FXYD6, FXYD6-FXYD2, FZD2, FZD3, FZD7, GAB4, GABRA3, GABRE, GAGE1, GAGE10, GAGE12B, GAGE12C, GAGE12D, GAGE12E, GAGE12F, GAGE12G, GAGE12H, GAGE12I, GAGE12J, GAGE13, GAGE2A, GAGE2B, GAGE2C, GAGE2D, GAGE2E, GAGE4, GAGE5, GAGE6, GAGE7, GAGE8, GALNT5, GAS2, GDAP1, GH1, GJB1, GJC3, GJD4, GLIPR1L1, GLRX2, GLUD2, GLYATL1, GNA14, GNAI1, GNL3L, GNPDA2, GOLIM4, GPAT2, GPC3, GPC4, GPC6, GPKOW, GPM6B, GPR137C, GPR161, GPR162, GPR173, GPR25, GPR50, GPRASP1, GPRASP2, GPRIN3, GREB1L, GRIA3, GRIA4, GRIK2, GRIK5, GRIN2A, GRIN2B, GRK2, GRPR, GSG1, GSN, GSPT2, GSR, GTPBP8, GTSF1, GUCY1A1, GUF1, GYG2, GZMH, H2AB1, H2AB2, H2AB3, H2BC5, H2BW1, HAUS7, HCRTR1, HCRTR2, HDGFL1, HDGFL3, HDX, HECTD2, HECW1, HELB, HEPH, HES1, HIF3A, HIPK2, HMGA2, HMGN5, HMSD, HNRNPF, HOMEZ, HPCA, HPGDS, HS6ST2, HSFX1, HSFX2, HTATSF1, HTR5A, ID4, IDS, IFI27L2, IFIT3, IFT70A, IGBP1, IGDCC3, IGDCC4, IGF1R, IGF2R, IGFBP2, IGFBP4, IGFBP5, IGFBPL1, IGSF1, IGSF10, IK, IKZF2, IL12A, IL12B, IL13RA1, IL17RD, IL1RAPL1, IL1RAPL2, IL36B, IMPACT, INKA2, INSIG2, INSL6, IRGQ, IRS2, IRS4, ITGA5, ITGB8, ITGBL1, ITM2A, JAM2, JCAD, JPH1, KANTR, KCND2, KCNG2, KCNIP4, KCNN2, KCNV2, KHDRBS1, KHDRBS2, KIAA1143, KIAA1614, KIF15, KIF4B, KIF5C, KLHL11, KLHL13, KLHL15, KLHL32, KLHL33, KLHL9, KLK2, KPLCE, KPRP, KRABD4, KRT10, L1CAM, LAMP2, LCE1A, LCE1E, LCE2B, LCE2D, LCE3A, LCE3D, LDHAL6A, LDHB, LDOC1, LEKR1, LHFPL1, LHFPL6, LIN7A, LINGO4, LIPG, LMNA, LOC728392, LONRF3, LOXHD1, LOXL3, LPAR1, LPAR4, LRAT, LRCH2, LRIG3, LRP12, LRRC58, LRRC8B, LRRCC1, LRRN2, LRRN3, LY6K, LYPD1, MACF1, MACROH2A1, MAGEA11, MAGEA2B, MAGEA3, MAGEB10, MAGEB2, MAGEC1, MAGED1, MAGED4, MAGED4B, MAGEE1, MAGEE2, MAGEH1, MAGI2, MAGIX, MAMLD1, MAOB, MAP1B, MAP3K15, MAP3K7, MAP7, MAP7D1, MAP7D3, MAPK4, MARCKS, MBD3L2, MBD3L3, MBD3L4, MBIP, MBNL2, MBTPS2, MDFIC, ME3, MECOM, MECP2, MEIKIN, MET, MEX3A, MFSD6L, MGST1, MID2, MIEN1, MMD, MMP16, MMUT, MOB1B, MOCS1, MON1B, MOS, MPC1L, MPZL3, MRPL3, MRPL42, MRPS27, MSI1, MSRB3, MST1R, MTCL3, MTMR1, MTMR7, MTNR1A, MTRF1L, MYBPC3, MYF5, MYLK, MYO10, NAA11, NAB1, NADK2, NALF2, NAP1L2, NAP1L3, NAPB, NBEA, NCAM1, NCAN, NDP, NDST4, NDUFA2, NDUFS7, NECTIN3, NEDD4L, NEFM, NEGR1, NEIL3, NELL2, NEO1, NEXMIF, NGB, NHLH2, NHS, NHSL2, NIBAN2, NKAIN1, NKAPL, NLGN1, NLGN4X, NOTCH2, NOVA1, NPFFR2, NPM3, NPR2, NPY2R, NR0B1, NR2C2, NRG3, NRXN1, NRXN3, NSD2, NT5DC2, NTM, NTNG1, NTRK3, NUDT11, NXPH2, OCRL, OPN1LW, OR10H1, OR10H2, OR1J4, OR2T11, OR4C3, OR4K5, OR4Q3, OR4X1, OR6S1, OR7A17, OR7A5, OR7C1, OR7E24, ORC5, ORM1, ORM2, OSBPL6, OSBPL7, OXGR1, P2RY1, P2RY4, P3H2, PABPC1L2A, PABPC5, PAGE2, PAGE2B, PAK3, PALM2AKAP2, PAPOLB, PAPPA, PAQR9, PATZ1, PBX3, PCDH7, PCDHA1, PCDHA11, PCDHA13, PCDHA2, PCDHA4, PCDHA5, PCDHA6, PCDHA7, PCDHA9, PCDHAC2, PCDHB1, PCDHB10, PCDHB11, PCDHB12, PCDHB13, PCDHB14, PCDHB15, PCDHB16, PCDHB3, PCDHB4, PCDHB5, PCDHB6, PCDHB7, PCDHB8, PCDHB9, PCDHGA11, PCDHGA5, PCDHGA7, PCDHGB2, PCDHGC4, PCDHGC5, PCLAF, PCYT1B, PDCD4, PDE1B, PDE3A, PDE3B, PDGFD, PDHA1, PDK1, PEAK1, PEG3, PELI2, PFKFB3, PGAP1, PGAP4, PGBD4, PGM1, PGRMC1, PHF24, PHF3, PHGDH, PIANP, PIK3CA, PIP4P2, PIR, PKHD1L1, PKIA, PKNOX2, PLA2G4D, PLAT, PLCL2, PLEKHA5, PLEKHA7, PLEKHG3, PLEKHH2, PLS3, PLXDC1, PLXDC2, PNMA3, PNMA5, POC1A, POC1B, POC1B-GALNT4, POLR2I, POLR2M, POMK, PON3, POTEA, POTEE, POTEF, POTEG, POTEH, POU3F1, POU6F2, PPFIBP1, PPFIBP2, PPM1E, PPP1R15A, PPP1R2B, PPP1R2C, PPP4R3C, PPP6C, PRDM5, PRELID2, PRELP, PREX2, PRICKLE1, PRICKLE2, PRKAA2, PRKACG, PRKCB, PRMT8, PRPS1, PRPS2, PRR23C, PRRC2C, PRRG1, PRRG3, PRRX1, PRTG, PSG9, PSME4, PTCD2, PTPRD, PTX3, PURG, PWP1, R3HCC1, RAB33A, RAB34, RAB39B, RAB9A, RAB9B, RAD51AP2, RANBP6, RAPGEF3, RAPGEF5, RASGEF1B, RASSF8, RAVER2, RBAK, RBAK-RBAKDN, RBM44, RBM46, RBMX2, RBMXL2, RBMXL3, RCN2, RFESD, RFTN2, RFX8, RGMA, RGN, RGPD3, RGPD4, RGS17, RGS7BP, RHOJ, RHOXF2, RHOXF2B, RIC3, RIGI, RIMS1, RIPK2, RLN1, RMND5B, RNF128, RNF175, RNF180, RNF182, RNF217, RNLS, ROBO2, ROR1, RPGR, RPL23A, RPL38, RPL39, RPP30, RPS4X, RRAGB, RRAGD, RRP1B, RSPO2, RSPO4, RTL4, RTL5, RTL8A, RTL8B, RTN1, RYR3, SACK1F, SACS, SAGE1, SAMD12, SAMD3, SAT1, SCG3, SCGB2B2, SCML1, SCML2, SCOC, SDC1, SDC2, SDHAF3, SDK1, SDR42E1, SEC11C, SEC22B, SEC62, SEL1L3, SEMA3A, SEMA5A, SEPSECS, SERF2, SERPINB8, SETBP1, SFRP1, SGCB, SH3BGR, SH3BGRL, SHANK1, SHC3, SHCBP1L, SHISA2, SIAH2, SIX3, SLC16A2, SLC1A1, SLC22A16, SLC22A17, SLC24A2, SLC24A3, SLC25A21, SLC25A24, SLC25A31, SLC2A2, SLC30A9, SLC38A11, SLC43A3, SLC6A12, SLC6A15, SLC6A19, SLC7A1, SLC9A6, SLC9A7, SLFN12, SLIT3, SLITRK2, SLITRK4, SMAD5, SMARCA1, SMC3, SMIM10, SMIM10L2B, SMIM17, SMIM3, SMN1, SMN2, SMOC1, SNAPC5, SNCA, SNTG2, SNX1, SNX16, SORCS1, SORL1, SOSTDC1, SOX11, SOX2, SOX21, SP110, SPACA5B, SPAG16, SPATA4, SPMIP5, SPRED1, SPRY3, SPTSSB, SPX, SSBP2, SSR3, SSTR2, SSX3, SSX4, SSX4B, SSX5, ST6GAL2, ST6GALNAC5, ST7, STAM2, STAMBPL1, STARD3NL, STC1, STK26, STK33, STOX1, STOX2, STS, STX7, STXBP5L, SULF2, SUPT20HL2, SUPT7L, SUV39H1, SV2A, SYN2, SYN3, SYNDIG1, SYT1, SYT14, SYT6, SYT9, TAF1L, TAF3, TAF7L, TBC1D4, TBC1D8B, TBC1D9, TBCB, TBL2, TBXAS1, TCEAL2, TCEAL5, TCEAL6, TCEAL7, TCEAL9, TCEANC, TCF7L2, TCHH, TCP11X2, TDRD5, TDRD6, TEKT1, TENT5A, TENT5D, TESC, TET3, TEX12, TEX28, TEX46, TFE3, THBS1, THBS3, THSD7A, THUMPD3, THY1, TIGD6, TKTL1, TLCD4-RWDD3, TLE2, TLE5, TM2D1, TM2D3, TMEM126A, TMEM185A, TMEM200A, TMEM216, TMEM247, TMEM255A, TMEM260, TMEM35A, TMEM47, TMEM63C, TMEM65, TMLHE, TMSB15A, TMT1A, TMT1B, TNFRSF10A, TNFRSF11B, TNFSF11, TOMM40L, TOPAZ1, TOX2, TOX3, TRAF5, TRIM4, TRIP4, TRO, TRPC4, TRPC5, TRPV4, TSHZ2, TSPAN12, TSPAN15, TSPAN17, TSPAN6, TSPAN7, TSPYL5, TTC13, TTC21B, TTC28, TTC29, TTLL7, TUNAR, TXNDC16, UBE2E1, UBE2E3, UBE2L6, UBE2R2, UBE2T, UBLCP1, UBQLN2, UBXN8, UHRF2, UMAD1, UNC5C, UNC5D, UPRT, URGCP, URGCP-MRPS24, USP17L11, USP17L13, USP17L18, USP17L19, USP17L20, USP17L28, USP27X, USP3, USP40, USP47, USP51, UTP18, VAMP5, VAT1L, VBP1, VCAN, VCF2, VGLL1, VGLL3, VIM, VMA21, VN1R4, VPS33B, VSNL1, VSTM2L, VSTM4, WASF3, WDR17, WDR35, WDR5B, WDR72, WIF1, WRN, WSCD2, WWC3, WWOX, XAGE1B, XAGE2, XIAP, XK, XPOT, XPR1, ZBBX, ZBTB33, ZC3H12C, ZC4H2, ZCCHC12, ZCCHC18, ZCCHC3, ZDHHC14, ZDHHC2, ZDHHC5, ZFP92, ZHX1, ZHX1-C8orf76, ZIC5, ZIM2, ZKSCAN4, ZKSCAN7, ZMAT1, ZNF160, ZNF277, ZNF280C, ZNF385B, ZNF45, ZNF521, ZNF536, ZNF641, ZNF674, ZNF679, ZNF74, ZNF740, ZNF778, ZNF791, ZNF81, ZNF830, ZNF843, ZNF850, ZPBP, ZPBP2, ZRANB2, ZSCAN12, ZSCAN20, ZSWIM2, ZSWIM6, ZXDA, ZXDB
Column: 41556_2022_916_MOESM3_ESM.xlsx-Supp_Table_3_04_-_naïve-only_bi-name

Genes (24): ABCG2, AHNAK, C11orf96, CASP6, CDX1, CITED4, CTNND1, FOLR1, FRMD4A, GAL, HAND1, HAPLN1, KANK4, KRT18, KRT19, KRT8, LBH, MARCKS, ODC1, PDHB, RBP1, TBXT, WLS, WNT5B
Column: 41556_2022_916_MOESM3_ESM.xlsx-Supp_Table_04_01_-_D47_aELC_vs-gene

Genes (27): AP1S1, APOE, CFAP95, DLL3, DPPA3, FAM151A, FBP1, FGF4, GDF3, GNPTAB, KHDC3L, KLF4, LARP6, MRPS23, MX1, NANOG, NEFH, NRBP2, RASGRP2, RRAD, SLC16A10, SNX4, SOX2, STMN1, TENT5B, TNNT1, UTF1
Column: 41556_2022_916_MOESM3_ESM.xlsx-Supp_Table_04_02_-_D47_aELC_vs-gene

Genes (26): AIF1L, AQP3, ATP2B1, BASP1, CD24, CDH1, CLDN4, COL6A1, CTSV, DNAJC15, EGLN3, EZR, FABP5, GRHL2, HMOX1, JUP, KANK4, LAD1, LIMA1, LRP2, LYN, NAV2, SELENOP, SRM, TFAP2C, TMEM54
Column: 41556_2022_916_MOESM3_ESM.xlsx-Supp_Table_04_03_-_D7_TaELC_vs-gene

Genes (65): ABRAXAS1, ADAM19, AEBP1, CA12, CA2, CCDC80, CCND2, CD320, CD81, CKB, CNN2, COL1A1, COL1A2, COL3A1, COL5A2, CRIPTO, CYP26A1, EFEMP2, EMP1, EMP3, FAM162B, FAM177A1, FERMT2, FN1, GAL, HAPLN1, HSPB1, ID1, IER3, KHDC1L, LDHA, LEFTY1, LEFTY2, LGALS1, LZTS1, MAP1B, MIXL1, MMP14, MMP9, MT1H, MT1M, MT1X, NODAL, NTS, OLFM2, PDHB, PMEPA1, PMP22, S100A6, SEC61G, SERPINH1, SLC25A4, SNRPN, SPARC, TBXT, TIMP2, TMSB10, TUBA1A, TUBA4A, UCHL1, UGP2, UQCC2, UTF1, VIM, WNT5B
Column: 41556_2022_916_MOESM3_ESM.xlsx-Supp_Table_04_04_-_D7_TaELC_vs-gene

Genes (469): ABCG2, ABRAXAS1, ADRA2C, ADTRP, AFDN, AKT1, ANKRD10, ANXA3, AOPEP, AQP3, ARF6, ARHGAP18, ARHGAP29, ARHGEF16, ARID3A, ARL6IP6, ARPC1A, ARPC1B, ARX, ASAP1, ATG10, ATG9B, ATN1, ATP12A, ATP2B1, ATP5F1E, AXIN2, B2M, B3GNT2, B3GNT7, BACE1, BACE2, BAMBI, BASP1, BAZ1A, BCL7B, BICD2, BIN1, BMP7, BMPR1A, BRI3, BTBD6, BTG1, BZW2, C11orf96, C1orf174, CA2, CALM2, CAPN2, CAPZA2, CASP2, CASP3, CASP6, CAST, CBX5, CCDC71L, CCL26, CCNA1, CCND1, CCND2, CCNI, CD24, CD53, CD9, CDK2AP2, CDK6, CDX1, CDX2, CEBPB, CELF2, CEP131, CERS4, CGREF1, CHCHD3, CHMP4C, CHST2, CIP2A, CITED4, CIZ1, CLDN4, CLINT1, CLPSL1, CLTA, CMTM6, CNN3, CNTNAP2, COL1A1, COL1A2, COL6A1, COMMD2, COMMD5, COMMD6, CORO1B, COX7A2L, COXFA4, CR1L, CRABP2, CST3, CTSB, CTSZ, CUX1, CXCL12, DAPK1, DBI, DDAH2, DDOST, DENND2A, DERA, DIAPH2, DLC1, DNAJC1, DSP, DUSP11, E2F5, EEA1, EEF1A1, EEIG2, EFHD2, EFNB2, EGLN3, EHD4, EIF1, EPB41L2, ERRFI1, ESRRA, ETFA, ETHE1, ETS1, F3, FABP5, FADS3, FAM162B, FAM184A, FAM89B, FARP1, FASTK, FBRSL1, FBXO5, FGF18, FGFR1, FGFR3, FKBP1A, FKBP5, FOLR1, FOXC1, FOXK1, FRMD4A, FSCN1, FTH1, FXYD4, GAL, GALNT11, GAS6, GCLM, GLIPR2, GLUL, GNB2, GPATCH11, GPC3, GPRC5A, GRM4, GSR, GSTK1, GSTO1, GSTP1, GTF3A, GTSF1, GYPC, H1-0, H1-1, H1-2, H1-3, H1-4, H1-5, H2AC11, H2AC12, H2AC16, H2AC20, H2AC25, H2AC6, H2AX, H2BC9, H3-3B, H3C2, H3C8, H4C3, H4C8, HAND1, HAPLN1, HAS2, HERC5, HMOX1, HNRNPA1, HNRNPA1L3, HNRNPF, HOXA10, HPGD, HYAL2, HYCC1, IDH2, IER3, IFITM1, IFRD1, IGDCC3, IGF2BP1, IGF2R, IL6ST, IMPA2, IMPDH1, ITGAV, ITLN2, ITM2C, ITPRIPL2, JAG1, JUP, KANK4, KCNK12, KDELR2, KHDRBS1, KIF21A, KIFC1, KRT18, KRT19, KRT8, KRTCAP2, KTI12, LAD1, LAMB1, LAMTOR2, LAMTOR4, LAPTM4A, LBH, LEPROT, LIMCH1, LIN28A, LMO7, LPCAT4, LRP2, LRRC61, LSM6, LSM8, LYN, LYSET, LZTS1, MACROH2A1, MAFG, MAGED2, MAGI3, MAN1C1, MAP3K21, MAP4K4, MARCKS, MARCKSL1, MAZ, MDK, MEIS2, MEST, METRNL, MEX3A, MEX3D, MGAT1, MGST2, MGST3, MIXL1, MMP14, MMP2, MOB3B, MOSPD1, MSMO1, MT1F, MT1H, MT1X, MTLN, MYDGF, MYLIP, NAA30, NAV2, NCOA1, NDFIP1, NDUFB3, NET1, NFKBIA, NME2, NOP10, NPTN, NRN1, NUP54, OBI1, ODC1, OLFM2, OST4, OSTC, PABPN1, PALLD, PERP, PFKP, PFN1, PGRMC1, PHACTR1, PHLDA1, PIM3, PITX1, PKIB, PKP2, PKP3, PLAAT3, PLCG2, POMC, PON2, PPFIBP1, PPP1R11, PPP1R14B, PPP4C, PRSS23, PRTG, PRXL2A, PTK7, PUS1, PXDC1, PYURF, QPCT, RAB11FIP4, RAB14, RAB3B, RABGGTB, RASSF8, RBM15B, RBM3, RBM7, RBP1, REEP3, REPIN1, RFLNA, RGCC, RHEB, RHOG, RHOU, RIMKLB, ROBO1, ROCK1, RPIA, RPL10, RPL17, RPL19, RPL23A, RPL26, RPL27A, RPL31, RPL36A, RPL7A, RPLP0, RPLP1, RPS10, RPS14, RPS17, RPS18, RPS23, RPS6KA4, RPS7, RPS9, RTL8A, RTL8C, S100A10, S100A11, S100A13, S100A14, S100A16, SACS, SAP30L, SAT1, SAT2, SCARB2, SDCBP, SEC11A, SERPINB1, SERPINE2, SERTAD3, SFRP1, SHB, SHMT1, SKAP2, SLC1A3, SLC25A24, SLC25A6, SLC2A8, SLC35B1, SLC38A1, SLC3A2, SLC7A2, SLC7A7, SLK, SMAGP, SMC4, SMIM10L1, SNRNP40, SNX7, SOCS1, SOX4, SOX9, SP5, SPATS2L, SPPL2A, SRI, SSR2, ST14, STK17A, STRAP, STX3, SUDS3, SUSD2, SUSD3, SVBP, TACC1, TAGLN2, TBC1D1, TBL1X, TBX3, TBXT, TFAP2A, TGIF1, THOC6, TIGD5, TJP1, TKTL1, TLE3, TMBIM4, TMEM219, TMEM248, TMEM258, TMEM51, TMEM54, TMSB10, TMSB4X, TNFAIP8, TPT1, TROAP, TSC22D4, TSPAN14, TTYH3, TUBB2A, TUBB2B, TWIST1, TXNIP, UBE2B, UBE2D1, UNC50, UNC5B, UQCRH, UQCRHL, USP18, UXT, WDR77, WLS, WNT5B, WWTR1, YAP1, ZBED1, ZBED11, ZFHX3, ZFP36L2, ZMIZ1, ZNF12, ZNF254, ZNF503, ZNF552, ZNF703, ZNF738, ZNF787, ZNF850
Column: 41556_2022_916_MOESM3_ESM.xlsx-Supp_Table_04_05_-_D7_ELC_vs_NT-gene

Genes (369): AARS1, ABCA7, ACAT1, ACD, ACOX1, ACP5, ACTA1, ACTN1, ACTR6, ACVR2B, ADD2, AGO1, AIFM2, AKAP12, AKNA, AKT1S1, ALDH1L2, ALDOC, ALPG, ALPL, ANKHD1, ANKRD37, ANKZF1, ANO10, ANP32A, AP2A2, AP2B1, APLP1, APOE, ARHGEF10, ARLN, ATG13, ATG3, ATP1B1, ATP5IF1, ATP6V0A1, ATP8B2, BARX1, BCDIN3D, BCKDK, BIRC6, BNIP3, BNIP3L, BOD1L1, BOLA2B, BRCA1, BRWD1, BRWD3, C8orf33, CAPG, CAVIN1, CBFA2T2, CCDC137, CCDC169, CCDC69, CCP110, CD320, CDCA7L, CDK5RAP2, CEP170, CEP250, CFAP251, CFAP36, CGNL1, CHAC1, CHPF, CKMT1B, CLCC1, CLU, CMTM4, COL9A3, COQ3, COX15, CPLANE1, CPT2, CRACR2B, CRIP1, CTXN1, CYBA, DDIT4, DDX31, DHRS11, DHRS13, DMAC1, DNPEP, DPF1, DPPA2, DPPA4, DRG1, DSTN, DYNC2H1, DYNC2I2, ECH1, EGFL7, EID3, EIF2B4, EMG1, ENOSF1, EPHX3, EPRS1, ETNK2, EXPH5, FAM133A, FAM162A, FAM216A, FAM234A, FANCA, FBXO25, FGD6, FGF4, FILIP1, FKBP11, FLAD1, FNDC10, FOS, FOXH1, FOXR1, FUOM, FXR1, FXYD6, G6PD, GADD45B, GALK1, GART, GCAT, GCHFR, GDF3, GFPT1, GLDC, GNAL, GOT2, GPI, GPRC5C, GPT2, GPX2, GREM2, GRPEL1, GYS1, HDAC6, HDAC8, HENMT1, HMGCL, HRK, HSPA9, HSPD1, HYOU1, IFT38, IFT74, IGSF1, IL32, INA, INO80D, ISG15, ISYNA1, JMY, KCNK6, KCNN1, KDM3A, KDM4A, KDM4B, KDM4C, KDM5B, KHDC3L, KIF5C, KIF9, LAPTM4B, LARP1B, LARS1, LARS2, LAS1L, LDHA, LGALS3, LIM2, LRRC58, MAD2L2, MAP1LC3A, MAP4, MAP9, MATK, MCL1, MCUB, MDM4, ME2, MED15, MEIOB, METRN, MGLL, MGST1, MPDZ, MRC2, MRGBP, MRPL23, MRPS18B, MRPS23, MT1A, MTHFD2, MTMR12, MTSS1, MYL11, MYL9, MYO1E, NANOG, NAPRT, NARF, NARS1, NBR1, NCAPD3, NDUFA12, NDUFAF7, NEFH, NEURL1, NIPAL1, NLRP2, NLRP7, NME4, NMRAL1, NMT1, NMT2, NPW, NSMF, NTHL1, NUP85, NUPR1, OAT, OBSL1, OGFOD1, OLAH, OOEP, OTUD4, P4HA1, PA2G4, PAPSS2, PBX4, PCK2, PDCD2L, PDLIM2, PDLIM5, PDP2, PFKFB3, PGAM1, PGK1, PHF19, PIK3CB, PKM, PLOD1, PLTP, PMAIP1, PMPCA, PNKD, PNRC1, POLR1G, POLR3GL, PPP1R14A, PPP1R15A, PRAP1, PRMT2, PROCA1, PRR13, PSMC3, PSME4, PTCD3, PWP1, PXDN, PYCARD, RAB34, RAB42, RAP1GAP2, RASGRP2, RBBP9, RBM8A, REC8, REEP6, RFLNB, RILPL2, RND2, RNF187, RNF212, RUVBL1, SAMD1, SAMHD1, SAP25, SASH1, SCARA3, SCRN1, SENP5, SERPINH1, SETX, SKIL, SLC16A10, SLC16A3, SLC1A5, SLC2A1, SLC39A10, SLC5A5, SLC68A1, SLC7A1, SLC7A6, SLC8B1, SNAPC1, SNRNP27, SNRPN, SNX21, SNX4, SOD1, SOHLH2, SORBS3, SOX15, SOX2, SPIC, SPINK5, SSB, STC2, STOM, STYXL1, SUB1, SUGP2, SULT1A3, SURF6, SYCP3, TARS1, TCEAL4, TDRD1, TENT5B, TFRC, THYN1, TIMM50, TLE5, TMC5, TMEM150C, TMEM9, TNFRSF12A, TNFRSF8, TNNC2, TNNI3, TNNT1, TPD52, TPM2, TRIM14, TRIML2, TRUB2, TSPAN18, TSPAN4, TUBB4A, TUBB6, UBE2O, ULK4, UNC119, UQCC6, UQCRC2, URM1, UROD, USP13, USP48, UTF1, VAT1, VEGFA, WARS1, WDR45B, WDR54, WDR62, XPO7, YIF1B, ZDBF2, ZDHHC23, ZNF160, ZNF217, ZNF292, ZNHIT1, ZSCAN10
Column: 41556_2022_916_MOESM3_ESM.xlsx-Supp_Table_04_06_-_D7_ELC_vs_NT-gene

Genes (28): ALPG, ALPP, CD24, CYTL1, DNMT3L, DPPA3, DPPA5, DUSP6, HMX2, HORMAD1, IL6ST, KHDC3L, KLF17, KLF4, KLF5, NANOG, OTX2, POU5F1, PTPRZ1, SFRP2, SOX2, TBX3, TFAP2C, THY1, TRIM60, UTF1, ZIC2, ZNF729
Column: 41556_2022_916_MOESM5_ESM.xlsx-fig2e_marker_heatmap_values-name

Genes (8): C12orf57, C2, C3, C5, C6, C7, C9, SUPT20H
Column: 41556_2022_916_MOESM9_ESM.xlsx-fig6a_to_d_trajectory_table-seurat_clusters

Genes (13): CDX1, DPPA3, FGF4, HAND1, KLF4, KRT18, KRT19, KRT8, NANOG, SOX2, TBXT, UTF1, WNT5B
Column: 41556_2022_916_MOESM9_ESM.xlsx-fig6e_volcano_47d-label

Genes (15): CD24, CD81, CLDN4, CRIPTO, EZR, ID1, LEFTY1, LEFTY2, LYN, MIXL1, NODAL, TBXT, TFAP2C, UTF1, WNT5B
Column: 41556_2022_916_MOESM9_ESM.xlsx-fig6f_volcano_MaELC_TaELC-label

Genes (18): CDX2, CGA, CGB5, CLDN4, ENPEP, EPAS1, ERP27, FRZB, GATA2, GATA3, IGF2, KRT23, KRT7, MSX2, NR2F2, SLC40A1, TP63, VGLL1
Column: 41556_2022_916_MOESM7_ESM.xlsx-fig4a_heatmap_values-name

Genes (20): APOE, CD24, CDX1, CDX2, FGF4, HAND1, IL32, KRT18, KRT19, KRT8, MEIS2, MYL9, SOX15, SOX9, TBX3, TBXT, TFAP2A, TWIST1, UTF1, WNT5B
Column: 41556_2022_916_MOESM18_ESM.xlsx-EFIG9a_bulk_heatmap-name

Paper: PMC9203276
